Paper: PMC7703672
Gene lists read by software from the paper's tables and supplementary files (Rummagene). Names were converted to human gene symbols, whatever the organism studied; row order is not kept.

Column: v1.xml-Table_1-Target
Genes (5): PTPRC, ERBB2, CD33, CD22, FOLH1
